Paper: PMC9673405
Gene lists read by software from the paper's tables and supplementary files (Rummagene). Names were converted to human gene symbols, whatever the organism studied; row order is not kept.

Column: 12957_2022_Article_2828.nxml--Symbol
Caption: With p-value <0.05 and |log**2**  Top 10 up- and down-regulated DEGsPTCRASUCNR1HMP19HTR2AADAM11ERICH3MSLNABCC11KITPGRMUC5BTM4SF20REG1BMTRNR2L1EPCAMC6orf223GNG4ACTN2NTSREG1A
Genes (18): ABCC11, ACTN2, ADAM11, EPCAM, ERICH3, GNG4, HTR2A, KIT, MSLN, MUC5B, NSG2, NTS, PGR, PTCRA, REG1A, REG1B, SUCNR1, TM4SF20
